Paper: PMC12286835
Gene lists read by software from the paper's tables and supplementary files (Rummagene). Names were converted to human gene symbols, whatever the organism studied; row order is not kept.

Column: DataSheet1.docx-1-Variable
Genes (5): CD14, CD4, CD8A, IL6, CD163
